Source: Rummagene, which extracts columns of genes from supplementary tables. Genes are given as human symbols even where the study used another organism, and not in the table's order.

Genes (64): AARSD1, ANXA2, APRT, ATRN, BCAN, BCL2L11, CD163, CD59, CD86, CEACAM16, CEACAM5, CHGA, CKB, CLC, CLEC5A, CNTN1, CNTN3, CSTB, CXCL9, DNAJA4, DNPEP, DRAXIN, ENTPD2, FAM3B, FAP, GBP2, GDF15, GIMAP7, IFI30, IGFBP2, ITGB2, ITGBL1, KLKB1, LAIR1, LAMP2, LCN2, LDLR, LILRA5, LRRN1, MAGED1, MMP12, PGA4, PGLYRP1, PKLR, PLAUR, POLR2F, PPM1F, PRG2, PRTN3, PSME2, RET, RNASE3, S100A12, SCGB3A2, SCPEP1, SMNDC1, SRP14, TCL1B, TFF2, TIMP1, TP53I3, UBE2L6, WFDC2, WFIKKN1
Column: ACEL-25-e70775-s002.xlsx-S14-Table_S14_Intersection_of_LOY-Associated_and_AMD-Associated_Proteins

Genes (5): CD3D, CD3E, CD3G, CD8A, CD8B
Column: ACEL-25-e70775-s002.xlsx-S20-Unnamed_7

Genes (5): C1QC, CD163, HLA-DQA1, MRC1, S100A8
Column: ACEL-25-e70775-s002.xlsx-S21-Unnamed_9

Genes (5): C1QC, CCL19, CLEC9A, DCX, HLA-DQA1
Column: ACEL-25-e70775-s002.xlsx-S21-Unnamed_11

Genes (40): AARSD1, ANXA2, ATRN, CEACAM16, CHGA, CKB, CLC, CLEC5A, CNTN1, CNTN3, CSTB, CXCL9, DNAJA4, ENTPD2, GBP2, GIMAP7, IFI30, IGFBP2, ITGBL1, LAIR1, LAMP2, LCN2, LILRA5, MAGED1, MMP12, PGA4, PGLYRP1, PKLR, POLR2F, PRG2, PRTN3, PSME2, RNASE3, S100A12, SMNDC1, SRP14, TP53I3, UBE2L6, WFDC2, WFIKKN1
Column: ACEL-25-e70775-s002.xlsx-S22-Table_S22_Linear_Association_Between_Prioritized_Proteins_and_Retinal_Morphometry

Paper: PMC13677818
